Source: Rummagene, which extracts columns of genes from supplementary tables. Genes are given as human symbols even where the study used another organism, and not in the table's order.

Genes (6): COL5A2 COL5A1 C1S TNXB FKBP14 COL1A1
Column: v1.xml-TABLE_1-Gene

Paper: PMC13693627
